Paper: PMC7301643
Source: Rummagene, which extracts columns of genes from supplementary tables. Genes are given as human symbols even where the study used another organism, and not in the table's order.

Column: v1.xml-Table_1-Unnamed_0
Genes (5): CARMIL1, CARMIL3, CD2AP, PLEKHO1, SH3KBP1
